Paper: PMC8102483 (part 1 of 9)
Gene lists read by software from the paper's tables and supplementary files (Rummagene). Names were converted to human gene symbols, whatever the organism studied; row order is not kept.

Column: 41419_2021_3724_MOESM8_ESM.xlsx-End_Endo1_CtrlPsor_DEG_SigDownG-Unnamed_0
Caption: chart in (Fig. 3D) and all differential expression data was listed in (SI Table **4**)  Supplementary table 4
Genes (45): PLAT, KRT1, RGS16, DDX3Y, RBP4, POU2F2, SPATA13, TNMD, DMKN, TEX14, TNFSF9, IL4I1, MT2A, LYPD3, KRT2, NDNF, RPL36A-HNRNPH2, PPL, KRT10, G0S2, MT1E, MT1M, ECRG4, ARAP2, ATF3, TENM2, SPRY1, TAF4B, HLA-DRB5, ADRB2, EIF1AY, SBSN, MYC, MT1X, BDKRB1, SFN, INMT, ENTREP1, LGALS7, IFIT3, KRT15, ST6GALNAC1, LNX1, MT1G, RPS4Y1

Column: 41419_2021_3724_MOESM8_ESM.xlsx-End_Endo2_CtrlPsor_DEG_SigDownG-Unnamed_0
Caption: chart in (Fig. 3D) and all differential expression data was listed in (SI Table **4**)  Supplementary table 4
Genes (63): ITM2A, ANKRD29, GIMAP7, DPYSL3, CD151, MMRN2, HSD17B11, AOC3, CLU, GSN, CTSH, NR1D2, GIMAP4, FKBP9, KLF2, TSC22D3, MCF2L, KRT2, CCND3, JAM2, ITGB1BP1, CD34, HLA-DRB1, NOP53, SPARCL1, TXNIP, LIFR, NENF, CD74, ENPP2, SERPING1, S100A4, BCAM, HLA-DPB1, LMO2, HLA-DQB1, CRIP1, ADIRF, FXYD5, GAS6, HLA-DRB5, SNCG, IFITM1, RPS4Y1, RAPGEF3, TSPAN7, CCL14, NFATC2, CST3, RAMP2, HIF3A, SCARB1, EPHX1, PLCG2, CYYR1, TSPAN4, NAV3, ECSCR, PER3, NRN1, HLA-DRA, HLA-DPA1, TIMP3

Column: 41419_2021_3724_MOESM8_ESM.xlsx-End_Endo2_CtrlPsor_DEG_SigUpGen-Unnamed_0
Caption: chart in (Fig. 3D) and all differential expression data was listed in (SI Table **4**)  Supplementary table 4
Genes (295): RPS6KA3, APOLD1, CNKSR3, RUFY3, PHLDA2, LAMB1, RNF145, SBNO2, FMNL2, MYO10, IER3, PTP4A2, MRTFA, EXT1, NNMT, SLC4A7, UAP1, VASP, EFNA5, CBLB, TRIM25, TUBA1C, DSG3, CREB3L2, PIP5K1A, GJB2, SNX9, GJA1, MAST4, KLF5, KRT14, PDE4D, KRT8, CCT8, GBP2, ATP1B3, INSR, IRAK2, WDR26, NOL4L, GMDS, KRT5, BMP6, ARID4A, ARID4B, DACH1, TXNDC17, PMAIP1, OAZ2, ANGPTL4, SMAD3, ATP13A3, KDM5B, FBXO34, AFF4, KRT6B, SMURF2, ARPC5L, P4HA1, SYNJ2, HNRNPC, COL4A1, NCOA7, ARID5B, TBC1D4, ADAMTS4, ITGAV, UBE2G1, HMOX1, ANKRD11, PTPRE, CPSF6, EZH2, TSC22D2, FOSL2, KRT6A, TMEM165, ATG4B, GATAD2A, TLL1, S100A8, TOP1, CYTH1, FBXO11, TCEAL9, NFKBIZ, BCL11A, TXNRD1, TNFRSF10B, BCAR3, RAPGEF4, SUPT6H, CPEB4, ARRDC3, ATOSA, SAMD4A, NR3C2, CCNL1, STAB1, NUFIP2, FNDC3B, TNFAIP3, NXF1, ATL2, SERPINE1, ARHGEF7, ITPRIP, NABP1, CXCL2, MID1, XBP1, S100A2, CADPS, ZDHHC14, RASD1, STX12, HIF1A, UBE2H, CRY1, HSPE1, MYO1B, HNRNPAB, USP12, SNRPG, NAA50, NR6A1, RAB8B, KLHL24, TRAF3, TYMP, IVNS1ABP, SVIL, DENND5A, BACH1, SELE, TAF1D, ATP1A1, CHST11, PAWR, PNP, PLIN2, CD44, NDRG1, HIVEP2, RAB12, DIP2B, ANKRD28, YWHAG, NBEAL1, NOP58, MAN2A1, C2CD4B, ZFC3H1, CSF3, ADAM9, TP63, ZMYM2, ATP5MF, SSH1, SGK1, PHACTR2, LDLR, NDUFS5, RAI14, UBAP2, KPNA2, RND3, EFNB2, FLNB, MMP1, YES1, GFPT2, TBC1D9, ZNF609, NFE2L2, DDX21, ILF2, SRPK2, PSME4, TMEM45A, COL4A2, RAN, PEAK1, SIPA1L3, MPZL1, STX5, BCR, ZSWIM6, MYO1E, ATXN1, PERP, OAT, VMP1, TNPO1, HIVEP1, S100A9, RBBP6, RPL22L1, ABL2, EIF3A, STK11, INTS6, SUB1, GOLGA8A, LHFPL2, S100A11, RHOJ, DDIT4, EIF1AX, LNPEP, FGFBP1, SLC20A1, PDE8A, PLS3, CYCS, LAMC1, PLPP3, HSPA6, BRD2, PHLDB2, WWTR1, PELI1, PRXL2A, ELL2, MCU, SLC12A7, PDE10A, LGMN, AP2S1, ARL4D, KRT16, ADAMTS9, TCIM, ERBIN, B4GALT5, NOP56, NFAT5, MAP1B, TXN, NLRC5, PCF11, VCL, HBEGF, PTPN14, SERPINB4, SRSF2, SOD2, ACER3, CNST, MBNL2, HERPUD1, ZNF217, NFKB1, ATP2A2, SPAG9, FAM241A, NDUFA2, NHSL1, JAK1, SFN, DSP, PLEKHG1, PFKFB3, ADAMTS1, RPL9, C1orf21, SAT1, CSTA, LIMK2, PLK2, MACF1, TNPO2, SQSTM1, SPRR2A, CCN1, CEMIP2, SKIL, PPP1R15A, SLMAP, YME1L1, SERPINB3, TRAK1, DEGS1, UCK2, MGAT5, FBXW7, DCD, RND1, PITPNC1, PSMA3, KRT6C, AFMID, CHD7, SUPT5H, CEBPB

Column: 41419_2021_3724_MOESM8_ESM.xlsx-End_Endo3_CtrlPsor_DEG_SigDownG-Unnamed_0
Caption: chart in (Fig. 3D) and all differential expression data was listed in (SI Table **4**)  Supplementary table 4
Genes (26): HIF3A, REL, ATF3, PPARD, RIGI, AK4, JUNB, OTULINL, KLF2, DNAJB1, SLC25A25, HLA-DRB5, ZFP36, SULT1C2, LRP1B, HSPA1B, GPIHBP1, FOS, GADD45B, GATA3, CBFA2T3, MXI1, BTG2, CDKN1A, HSPA2, SOCS3

Column: 41419_2021_3724_MOESM8_ESM.xlsx-End_Endo3_CtrlPsor_DEG_SigUpGen-Unnamed_0
Caption: chart in (Fig. 3D) and all differential expression data was listed in (SI Table **4**)  Supplementary table 4
Genes (1268): SIRT7, VAV3, NOA1, CENPK, KAT2A, DDX41, UBE2Z, SYTL4, CMC2, WDR35, LY96, PTPRJ, NDUFS6, LYL1, ANKRD50, NNT, MRPL36, NOSTRIN, C1RL, SUZ12, COPS9, PKN1, TFDP1, HMGA1, ACOT7, SEC13, F2R, TRAF7, PALD1, OAF, PCNA, IGFBP7, MRPL12, PDE4D, GRN, BMP1, COX5B, INTS11, PON2, GGH, MPZL3, DHRS4, WASL, TMEM63B, CD93, WIPI1, OLFML2A, EML1, MRPL13, TMEM160, CENPB, PARG, DNHD1, ITGA8, COPG1, PNPLA6, GARS1, MPST, CTIF, SETD4, EHD4, PMF1, HRAS, SHROOM2, NDUFA6, CDH24, YIF1A, LAMTOR2, DGKI, PLGRKT, SLC14A1, UQCR11, CCDC77, SKA2, MYL12A, SLC35G2, LSM10, CKS1B, VASP, BOLA3, METTL26, UFL1, LATS1, PFN1, SEZ6L2, DTNA, PPIL1, GYG1, SLC12A6, MMS22L, RARG, TUBA1C, ZBTB1, OSMR, RAB35, HACL2, UBE2D4, LYN, ITGA9, SFXN3, PLOD1, DNASE1L3, CHP1, S100A7, PFDN6, GALK1, CSNK1G2, TRAPPC3, POMP, PDCD5, FMNL3, FAM120C, RNF216, LGALS1, MYO15B, CMTM3, IQSEC1, DDHD1, SLC38A10, PIGBOS1, FBXW5, SIRPA, NNMT, EFR3A, COL13A1, SLC16A3, NCAPD2, ANGPTL2, ELP6, COX6A1, PRR14, TK1, ARFGEF2, EEIG2, ANLN, TMEM106C, MAP1S, SLC41A3, STK25, GALNT15, ARHGDIB, RAB3C, MTMR10, KLHDC3, BRIP1, ERCC3, CIT, CIAO2A, ITIH5, BARD1, NUDT15, GLT8D2, LPIN2, ADPRH, ATOX1, CETN2, HDAC9, RPS27L, HCLS1, LGALS7B, NDUFS5, SNCA, FAP, PELP1, MYO1C, TMCC3, SF3B5, PLCXD3, CGAS, RPUSD4, UBE2T, TIA1, GMFG, HTRA1, PRCP, SAC3D1, VAC14, POGLUT3, SLC46A3, RPN1, MRPL4, COL15A1, ADAMTS6, RPAIN, AUP1, TMEM147, ASF1B, NLGN4Y, NQO1, MCM5, UBE2C, SLC39A3, KALRN, H2AX, SCO2, NME7, EIPR1, NBEAL2, ETHE1, CAPN15, IRAK1, ARPC3, ZSWIM7, FOSL2, DRG1, FSTL1, CNIH1, STMN1, SORT1, EMC8, PLSCR4, MLEC, SMARCB1, MAD2L2, POC1B, PPIA, MAP7D1, ME2, TAF5L, AREL1, TBC1D17, KDR, PTPMT1, HMGB3, MRPL30, SEC61A1, USP9Y, CHAF1A, NLRC5, PRPS2, SCYL1, FHL3, DDX52, TOGARAM1, FBXL5, NSMCE4A, AXIN2, CEBPG, MAP2K6, KLHDC4, DNAAF1, SARS1, DSN1, WDR13, CLSTN1, YEATS2, SCRIB, PTPRB, MMRN1, STK38L, DUSP12, PGCKA1, NDUFAF3, ABI3, CCNB1IP1, CHRNB1, FGFR1, MAN1C1, TGFB1I1, SCIN, ARRDC1, COX8A, CPNE5, MED27, RRM1, TRIAP1, DUSP7, AP2A1, PTPRE, EML3, ASPSCR1, NPC1, C8orf82, KRTDAP, ERMP1, SRP68, S100A11, RNPEPL1, HELLS, NSD2, MICAL2, CBFB, SPAAR, TBC1D2, CCDC137, ITCH, ZHX1, PRXL2A, PSMA2, LEF1, ALKBH1, ABRACL, ANKMY1, POLR2H, ELOB, IDH2, ADAMTS7, RASA4, TP53I3, WDR37, GNL3L, SH3BGRL2, SLC30A1, GRAMD1A, ZNF593, IL18BP, TMEM243, NR6A1, ADAMTSL1, NDUFB2, ARID5A, KIAA1549, TRMT11, GLRX3, LAGE3, TWF2, COPE, LARS2, RILPL1, BAD, CCDC85B, C11orf68, HTT, GGA2, NHSL1, KCNQ1, PIP5K1C, METRN, ZBTB18, G6PD, SF3B3, ACP2, CSTA, NRCAM, NCLN, RPA3, ZNF43, SSBP4, UBE2L3, RAI14, MPV17, LY6D, PCGF6, HLX, NTMT1, DDX49, OSBPL3, FAM167B, SLX4IP, ADAMTS9, LINS1, MAP3K6, FLAD1, DUT, UNC93B1, HEG1, POLR3C, TTI1, MYL6B, TRAFD1, CALML5, S100A2, SELP, CHCHD5, RAB22A, ZNF366, METTL25, PSMD4, KLHL6, IFT27, SMARCAL1, NDUFB1, CDK16, DIPK2B, YWHAH, CCDC69, RGL1, PIK3CG, TEN1, PIGU, RMND1, TMC6, RNF7, CPSF3, TRAF5, LGALS9, PRDX1, GRPEL2, TOP3A, FOXM1, NCAPG, ACSF3, COMMD9, ABCB10, TRIT1, E2F3, MTHFD1, MRPL14, WASHC2C, TSPAN12, CPPED1, ASXL2, RCBTB1, ACOX3, MCM7, SNX12, TBC1D4, SNRPA1, APCDD1, MARF1, ADAM23, HSD3B7, UFD1, TFPT, NICOL1, ATP8A2, MIS18BP1, NUSAP1, HSD17B10, PLEKHG1, TSFM, NREP, TMOD2, AFAP1, SPARC, ME3, ERCC4, CLEC2D, UBXN6, MCM3AP, ARFGEF3, RBL1, CCN1, LIMD1, PARP4, HMOX2, ZWILCH, PTPRN2, CTPS1, STOML2, SLC39A1, ELAC2, BRMS1, CACNA1C, VASH1, COX7B, TSPAN3, NAPEPLD, XPNPEP3, ZYX, MTFMT, P4HB, RHOBTB1, DUS1L, MVD, LRRC8C, CIAPIN1, IFT43, POSTN, ECT2, MCM4, RHBDF2, TYMS, PRXL2B, PTTG1, CLN6, CCNG1, REEP4, PXMP2, DEXI, DDX31, PARP2, TANC2, MAPKAP1, RNASEH2B, MRPS15, CPSF1, CAVIN3, ZFPL1, SLC38A9, ZFYVE28, ARHGAP4, PLAU, CISD3, TCAIM, CTHRC1, RNF103, CEPT1, GPX8, RAD18, SNRNP35, CDK1, ACYP1, MAFG, MRPL47, RFLNB, AGPS, CPLX1, ARHGEF1, TXNDC17, TBK1, ZNF207, YTHDC2, SEPTIN8, SLC52A2, ACADM, TNFRSF12A, CDC123, NOL4L, APOL1, CBR3, PSMA4, CDKN2C, COQ6, SNRPC, MPPED2, VAMP4, GJA1, CLTC, MSRB2, SIPA1L3, PHLPP2, LAMA5, PAXX, KARS1, MOB3A, VPS51, ZDHHC14, ITGAE, EPB41L3, MKKS, INSR, PRADC1, ZNF674, MGAT4B, TMEM115, BCS1L, ZNF652, AGPAT4, NDUFB8, FSAF1, PTMS, LAYN, NAA60, SCGB2B2, DCAF11, PSMB3, EIF4E2, C1R, NDUFB11, PXDN, FBXO28, NPDC1, DTYMK, STRIP1, INVS, ARHGAP27, MPPE1, TSSC4, PCED1B, GPR4, VWA1, MCF2L2, SLBP, STAM2, RAMP3, ACAA2, RAN, SANBR, PSMC1, SHKBP1, CDH12, PDE10A, GMPR2, CWF19L1, SH2B2, EOGT, ABHD6, DEPTOR, SNRPG, ADRM1, MBD4, MICALL1, CDC23, NDUFB3, TMEM255B, MDM2, PSD3, SUB1, TCIM, AGRN, DRAM2, JOSD2, PKD2, ADSS2, DBI, NHLRC3, MRPS34, METAP1, JPT1, GLRX, PCNX3, CLDN11, ATPAF2, ORC2, PLEKHG5, SDCBP2, RGS19, FBH1, VAMP5, NUP214, WASHC4, LPCAT3, AKAP10, MIF, LRATD1, TPRA1, MAGEF1, BCCIP, MOV10, TCF19, LRP5, SLC12A4, SZT2, SLC27A3, SEC16A, DUSP3, ZGPAT, CYBA, OSBP, STS, NUDT14, NHS, TAF1C, SHROOM4, PEX11B, FTSJ3, PLEKHA1, PYCARD, ZDHHC16, CLEC16A, CLIC1, LDLRAD3, ZNF428, KDM1B, COX14, ADAM15, RAB34, SPATA33, COLGALT1, STARD4, RRM2, AQP1, GPR161, ANO2, FAM124A, URB1, RBM4B, TKT, SLC44A2, PIK3R1, PSME2, CSE1L, RUVBL2, TDRD10, CDKN3, ACD, PDE8A, DPM2, ATG7, RAB12, CAPZA1, ITFG2, TFB2M, FHIP2A, RNF145, ISOC2, TENT2, MLH1, VPS13B, WDR27, ALDH1A1, PDE7B, UGGT1, S100A8, SH3TC1, DDT, DYNLT2B, EVA1B, FBXO46, ALG3, SLC39A4, LSM4, RAD1, SEMA3F, TRMT1, HSPG2, MRPS16, LEMD2, IFT22, NOS3, APPL2, ENO1, FARP1, BLVRA, CD5L, ZNF511, PRSS23, OTUD5, DYNLT5, NUDT8, IMPDH2, EBNA1BP2, ENDOV, MSANTD2, TMUB1, TEX261, CENPW, SMAD6, PTPRG, CHFR, DUSP23, SGSM2, WDR18, ABLIM2, CD99L2, NME1, PPP6R2, LCP2, EYA1, PPP1R9B, PLA2G4C, SLC4A2, DISC1, SSNA1, GOSR2, HPS4, TNK2, NME4, MARCHF2, YKT6, PTOV1, ZNF32, H2AZ1, KLHL42, DEAF1, TGFB1, TFIP11, TOP2A, MRPL24, NAALADL1, TMEM204, HEATR5A, CATSPERE, ZNF346, HAPLN3, PNMA1, CENPU, LIN9, NUP188, PPP6R1, FKBP11, PDK3, MARCHF3, MEX3D, UBE2E2, MTMR14, ATP7B, MMS19, MYH9, SFT2D1, TFEB, SCNM1, ABL1, EPN1, TCHP, CKAP2, NPLOC4, FZR1, EHBP1L1, COL4A2, BLOC1S6, ZDHHC12, CENPE, LMNB2, CLDN15, RHOJ, MAP2K5, BAX, SH3RF3, MAPK12, KRABD4, KCNMA1, RASGRP3, SEMA6B, CCT5, DIAPH3, DGKZ, SLC35B1, TIMELESS, NEURL1B, ZNF608, YJU2, MAP1B, UBA1, FZD6, PCLAF, COPB1, DHFR, HIP1R, NDUFA12, FLNA, ATP6V1H, RPRD1B, BCAR1, EIF5B, SCAMP4, GSTO1, KRT14, MRPS18A, SRPX2, FXYD5, S100A9, AP2S1, SMARCD1, LIG1, RCC2, CLPP, GNA14, EXOSC1, RPL26L1, SPRY4, GFUS, CCPG1, TGFBRAP1, KRT6C, ARPC2, NOMO1, ZC3H12A, CNOT9, KRT5, DCHS1, ZNF738, KIAA2013, MYL6, S100A3, RP1, RAB13, H2AZ2, CDC42EP5, CNTNAP3, TRIM65, GBA2, ZNF431, QTMAN, SNRNP40, ADGRL2, ACAD8, GSDMD, CISD1, COTL1, HPS1, CDK10, MRPL41, IRAG2, TTYH3, DCPS, PRIMPOL, CCDC167, EIF4G3, DNMBP, THBS1, TRIM4, NAPB, FBRS, PINK1, RNF8, NRAS, RNASEH2C, ST6GALNAC4, TTC13, LYAR, GPSM3, MYL12B, ASB14, SYCE1L, ZNF519, WDR46, TALDO1, VPS35L, CNP, SELENOH, JAGN1, EBP, TMTC3, OSBPL5, RANBP1, YIF1B, SLC39A13, CARMIL1, FCN3, TACC3, CRTAC1, ZMAT5, ATP6V0B, FLYWCH2, SMYD2, HYAL2, MRPL37, PTPN11, VARS1, MRPS12, FHOD1, RBM42, MRPL17, NBPF15, SART1, WASHC3, DCTN2, RFC3, HAUS6, MAD2L1, CCL23, RANBP6, ALPL, PTRHD1, JPT2, TIMM10, PTPN18, KRT16, NUDT5, MELK, CCDC106, CYP1B1, GDAP1, NEMP1, PI4KA, MBOAT1, SIGIRR, BMERB1, ADCK2, ACSL5, AARS1, LAMB1, SPNS1, DENND10, CLCN7, SLC25A4, MVP, RPS6KA4, KRT6B, PIP4P1, FBXL4, PHACTR1, IGHMBP2, HELQ, TASP1, C1orf54, IVNS1ABP, FLT4, SMARCD2, PSMB4, ACTB, NCAPG2, PPP6C, NRIP1, FBXL2, AGO4, ETS1, UBALD1, JAK3, POLR2L, CLPTM1L, TPK1, COMMD4, MZT2A, H2AJ, CIITA, JAG2, WDR1, GPAA1, NLK, MTLN, UBALD2, NAA38, BOP1, FANCA, SLC12A7, NOX4, ANKRD65, SLC6A6, CPEB3, ATG9A, C19orf12, CISD2, NCAPD3, ATP5MF, MMP2, ZNF76, ACTR3B, MED19, PTCHD4, ST6GALNAC3, CEP152, ATAD2, GNB4, QSER1, FOXK1, GPR137, CNST, ACKR3, MOAP1, ABCC4, RPS6KC1, FYN, FBXO22, ARL4A, MAPK1IP1L, FARSA, ZWINT, SYNPO, SHOC1, BMAL2, STK4, CCNQ, CDA, SAMD5, KNL1, PBK, AP1G1, BRD1, FKBP1A, PGAM1, PABIR2, COX7A1, BCAP31, EIF4EBP1, CDK2AP1, PDCL, PLCB3, POLR3F, TMEM88, C12orf75, UBE3C, HSF2, DBN1, RC3H2, RPL9, FANCI, PRPF19, EXT2, GPATCH2L, SERF2, BTBD2, SPRR2A, PARK7, CTSA, ZBTB16, BSDC1, KRT17, TCEAL8, TIMM22, PRELID1, CLMB, SIMC1, PKD1L1, COMTD1, PCBP4, KIF26B, ATAD3A, BCL2L12, ABHD17A, SPIRE1, ACOT9, RGCC, UQCC5, PRKRIP1, SREBF1, BLOC1S1, NBPF12, KDM5C, SLC36A4, BRCA1, LPIN1, MPHOSPH9, PTDSS1, NDUFA8, SNRPB, GLYR1, IL4R, MALSU1, ENTREP3, SVIP, PCID2, NAGA, SIVA1, PRMT3, MICOS10, SPPL2B, TM4SF18, IL15, UQCC2, PALM, SH2B3, IFTAP, SVIL, TPX2, RHBDF1, PLEKHM2, STAB1, LMF2, REPIN1, GTF2H5, PGGHG, NAT10, AP1S1, ELAVL1, CKAP4, SMS, CENPH, ZDHHC13, DDAH1, C18orf21, UHRF1, PPM1F, MPZL2, SGSH, GRB10, UBA7, JCAD, DUSP6, DDX39A, PSMG4, TUBG1, NSMCE2, TIMM13, FKBP5, FBXO8, BLOC1S4, MOB3B, HRCT1, ABRAXAS2, RELL1, CDK5RAP1, MRPL15, ACVRL1, CTSF, NUDT1, ZNF622, TMEM37, CSNK1D, CERK, TRAPPC1, VWF, ROM1, LRRC1, FJX1, METTL9, SLC20A2, RDH11, ST8SIA4, NES, ORAI2, E2F6, PLEKHO1, EPB41L4A, PEX16, POLD3, FASTKD4, PCBD2, RHBDD2, LAMTOR5, SLCO2A1, CENPF, ENTPD1, MCTS1, RPP40, DPP3, RAPGEF4, CUEDC2, MLX, MYO9B, ALAS1, RPE, MFSD8, EPHB4, FBXW4, LCN6, PTCD3, TSPAN17, AMBRA1, ENG, PDLIM7, TOMM40, AFG3L2, TNPO2, ETFB, MIX23, VTA1, AVEN, ARHGAP29, ADAMTSL2, LAMB2, FASTK, EIF2B5, RABL6, TMEM223, ILK, KLHL22, TMEM214, POLQ, PDK1, TIMM8B, SRPRB, COMMD2, CYGB, TRAPPC13, ITGA2, MPDU1, ATG2A, GAN, CAPG, ECHS1, TLL1, DYNC2I2, PDE4B, KEAP1, SSR4, KMT2D, AGO1, PITPNC1, HECW2, NUDCD1, PLXNA2, RYR2, GAPDH, CNOT11, PPIH, SLF2, PLVAP, ANKRD9, MTHFD1L, CYTL1, DYSF, MPHOSPH6, TMEM69, KRT6A, FKBP10, PPRC1, NPM3, HAUS1, ZNF573, FAM111A, ANAPC7, PKD2L2, CEP63, DDI2, RIN1, SPC25, SMAD9, DYM, GOLPH3L, CWC15, PIGQ, CDYL2, MCM3, MTCL1, IDH3G

Column: 41419_2021_3724_MOESM8_ESM.xlsx-End_Endo4_CtrlPsor_DEG_SigDownG-Unnamed_0
Caption: chart in (Fig. 3D) and all differential expression data was listed in (SI Table **4**)  Supplementary table 4
Genes (62): NAV3, RPL36A-HNRNPH2, INMT, L1CAM, CD52, TNFSF9, ST6GALNAC1, HLA-DRB5, TCEA3, GHRHR, ADRB2, THRA, LDHC, ENTREP1, MT2A, MT1M, MT1E, LRP1B, SEMA4A, PIK3IP1, LYPD3, FAM110D, CLU, SRSF12, MID1IP1, DMKN, CTSH, LGALS7, ARAP2, ISM1, HGF, RGS16, NRN1, RAB44, ELN, FOS, GPIHBP1, CPVL, ECRG4, ARK2C, G0S2, OTULINL, NPAS3, FGL2, SYT15, GADD45B, TAF4B, DSG2, SLCO2B1, GNAL, CD79B, PPL, SCARB1, SLC6A16, LFNG, PCDH19, PLAT, MLPH, TENM2, AKR1C2, RYR3, CFD

Column: 41419_2021_3724_MOESM8_ESM.xlsx-End_Endo4_CtrlPsor_DEG_SigUpGen-Unnamed_0
Caption: chart in (Fig. 3D) and all differential expression data was listed in (SI Table **4**)  Supplementary table 4
Genes (348): SEC61A1, SLC35F2, ADAMTS6, MMP2, COL3A1, IL32, PPP2R5B, ZSWIM8, ALDH1A1, HTRA1, ADCY6, ABL2, BCAR3, TAGLN, UBAP2, ADAM9, MMP1, MAPKBP1, KRT14, CA2, RNF149, CLMB, SLC52A2, VCPIP1, ARID3B, TUBA1C, ANGPT2, PLD1, NBEAL2, COL1A1, SYTL4, FGF2, TRAM2, PDE10A, UBR4, COL1A2, KPNA2, CXCL8, VCAN, MGP, ARHGDIB, CSF3, BMP2, EML3, PNP, MTHFD2, NSD2, CDYL2, CCZ1, PLEKHO1, MCM3, ITIH5, PLOD1, HMGA1, PDGFB, DDAH1, KDM5C, ARFGAP1, MARK4, GCNA, SYNPO, NPNT, RASSF2, ESM1, RAB12, RPA3, TNK2, CYBA, DDHD1, SMAD6, ATG2A, FILIP1, BGN, NES, GBA2, CTSB, TOM1L2, PIP5K1C, STARD8, ANKRD28, DDX56, EIF4EBP1, FMNL2, SMOX, POC1B, PCNA, SNN, MAP1S, ZNF267, DDI2, DNAJC5, BIN3, CATSPERE, PLEKHM2, MBOAT7, CALD1, CYP1A1, EXT1, DCHS1, AFF3, ATP1B3, KRT16, CDH13, ENG, ARHGAP24, FMNL3, NNMT, PLAU, NLK, ITGAV, ARID3A, KLHL42, FBXO32, MYO1D, SPRY4, PCLAF, PREX1, NCOA7, RAI14, TANC2, COL4A2, CXCR4, FBRS, SNCA, COL4A1, ALPL, HLX, SH2B3, SLC7A11, TRMT1, DIAPH3, MARS1, TNFRSF12A, MCM7, FLT4, RNF145, SPARC, ORAI2, FHOD1, TTC7B, NRIP1, SEMA6B, MLEC, PLXNA2, DAPK3, PDE4B, FN1, HEY1, TXNRD2, CD200, NID2, PDE4D, HSPG2, TFDP1, ATP13A3, NME1, S100A9, HES4, CCDC77, UBALD1, MMP14, ZDHHC13, MICAL2, MTHFD1L, SH3GL1, TUBD1, RP1, LGALS1, VCAM1, ITGA5, SYNJ2, FLNA, PHLDB1, SPIRE1, LAMC2, UBE2H, ADAM23, DNASE1L3, ZYX, SLC6A6, PISD, FGFR1, PTPRJ, TFB2M, STARD4, CDH24, JUP, S100A2, SLC7A1, ATP6V1B2, SLC4A7, KCNJ2, ZBTB43, MPZL2, SRPX2, TRAF3, KLHL21, DTNA, TAF1C, STAB1, HIP1R, KCNQ1, SLCO2A1, PTTG1, KRT17, ITGA8, DNAJA4, MAP1B, EIF2AK3, KLHL6, KRT6A, DUSP6, ACKR3, TCIM, NOX4, LGMN, INTS1, VWA1, RPL9, INSR, MAFG, HECW2, COL6A1, FAM171B, SERPINE1, RCC1, CHD3, NPC1, EIF4E2, ATAD2, PLS3, VASH1, LEF1, FANCI, SERPINB4, ADAMTS7, APCDD1, PDLIM7, S100A7, STMN1, ATP5MF, GPATCH2L, ADAMTS9, SH3TC1, GCLM, RAB31, DENND5A, LAMB1, PMAIP1, CCN1, THBS1, SLC35E4, TTYH3, TGM2, LDLRAD3, PRSS23, GRPEL2, CYP1B1, NHS, RUSC2, FAM110B, COL13A1, MAPK8IP3, BMP1, SH3PXD2B, OTUD7B, APLN, CNST, VASP, CDKN3, IRAK2, MTCL1, RGCC, BMX, PLEKHM1, SLC1A1, PLPP3, SSH2, DONSON, NOMO1, MTMR10, TNPO1, TOP2A, COTL1, NUP88, SCGB2A2, PGAP6, PGM2L1, PRAG1, KRT6C, ITGA2, PTPN1, PGD, STK38L, NABP1, SEC24A, UNC5B, GJA4, CXCL2, LHFPL2, CIT, E2F3, KCNN2, VMP1, LCP2, FAM53C, ABRACL, SMAD3, TYMS, TMEM88, LRRFIP2, IVNS1ABP, S100A8, SLC12A7, DNMBP, ARHGAP4, NHSL1, NBPF15, PPP6R1, MYO9B, FCN3, LAMA4, PPP1R14A, ARHGEF28, CKS2, DCD, SMAP2, PSD3, RASGRF2, RFLNB, CACNA1C, KRT6B, COL21A1, DBN1, SUPV3L1, ACTA2, PTPRE, TRIP6, HGS, MMRN1, TSTD3P, CERK, CCDC137, SEMA3F, TXNRD1, C1R, C1orf54, IL17RA

Column: 41419_2021_3724_MOESM8_ESM.xlsx-End_Lym_CtrlPsor_DEG_SigDownGen-Unnamed_0
Caption: chart in (Fig. 3D) and all differential expression data was listed in (SI Table **4**)  Supplementary table 4
Genes (1560): CREB5, CACHD1, GAREM1, B3GNT5, SWI5, MAFF, MAN1A1, CUL1, PACSIN2, SRGAP2B, JUND, TLK2, DNAJA1, SEC22C, CDKN1B, SLC22A23, SNTB2, PPL, KLC1, GINM1, DNAJC17, DCAF5, CRTAP, THRB, CDC73, EPAS1, TFEB, SRSF12, CBFA2T3, FCGRT, CHURC1-FNTB, AFF4, MRI1, MERTK, YTHDC1, MYCN, SYNE2, PDLIM2, MARF1, STING1, ZFPM2, CD59, TGFBI, SEC23A, TULP2, HSPA2, ELF2, GPRC5B, TP53BP2, NDST1, SMG7, CMC2, INO80, NIPA2, BARD1, RNF152, HIVEP2, CAPN12, NCK2, EIF4A3, C5orf24, STXBP5L, MYO1D, ZCCHC2, EIF3L, MED13, RBM3, CDH13, COL6A2, ANKDD1B, RPL37A, SIDT2, MTRFR, PARD3B, TXNL1, SLC7A1, SPATS2, KLF6, KMT2C, PNRC2, SPOP, DCAF8, FAM76B, TIMP3, ROCK1, MORN2, MAP7D3, RWDD1, FOXO1, YBX1, GTF2B, MOB2, TAMALIN, PXDC1, FBXO11, STARD9, ANKRD12, SAMD4A, MAML3, S100A6, MGAT4C, LGALS3, CALCOCO2, NTHL1, HIPK3, ZHX3, DVL1, RPL38, RNF38, UTP23, UBTD2, CNOT8, H4C3, HDHD5, BPTF, DMKN, MYBPC1, STAM2, HS6ST1, SERINC1, KNOP1, ZSWIM5, TNXB, NACA, POLR2M, YPEL2, CTNNAL1, DDX3Y, NUFIP2, GPM6A, RPL15, CDC42SE2, CDK4, PGM2, GAB3, ITM2B, PTPN9, CEBPD, MAGI3, SZRD1, CHCHD10, RPS6, SERTAD2, AKAP12, SLC20A1, RUNX1T1, BHLHE40, HSBP1L1, CITED2, EFEMP2, SDC4, RPA2, NR4A2, TAF3, MZT2A, KIF13B, ARIH1, MIDN, MKNK1, PTGES3, PIGP, ZBTB2, ZBTB7A, PEX14, RPS4X, TRAK1, FAM114A1, STOX2, PCBP1, FOXJ3, SPAG9, PFKL, CTSD, TEX36, GADD45A, KDM1B, TNFRSF10D, PALLD, MACROD2, COG5, RPS3, KMT5A, ZNF426, ATP6V1D, AKR1C3, FBN1, MAP4K2, AK4, MRPL16, CDK6, PAK4, DCN, RGS16, SAP30BP, UACA, MITF, SOX7, HELB, SMIM12, PPTC7, IDH3B, RASSF1, POLDIP3, EEF1D, KLF15, SERPINB9, AHDC1, RNPEP, FABP4, HEBP1, TAF12, ANKRD26, SP4, FHL1, PACC1, DLST, RPL26, CRYL1, CREG1, FAU, BMP2K, TTN, CDC27, PKP4, IFT122, ZNFX1, NR6A1, ERRFI1, RBBP4, PSORS1C1, PARD6G, NFAT5, HYCC1, VPS4A, RSBN1L, CAMSAP2, MRPS34, LETMD1, TRIM56, SSBP2, CAMK2D, TMEM135, ATP11B, FARP2, TCF7L1, MYCT1, CALB1, RPS23, OSBPL1A, STAP2, ALDH2, NSMAF, ATP2B4, MBNL2, NTPCR, RNF114, TCEA1, NDUFS4, PDGFD, ZFP90, INSIG1, IER2, CASP2, LLGL2, MSRB3, BTBD2, TM4SF1, COPZ2, KAT6B, PMPCB, YWHAZ, LCMT1, RNF19B, NUDC, ITGB1BP1, RPL39, GUCY1A1, DCAF7, GNA11, PLLP, ADGRE5, SEL1L, ANKRD13D, HIP1, UQCRB, H3-3B, SLC25A36, SMARCC2, OS9, AGPAT2, HECA, RPL10A, DIPK2A, L3MBTL4, ATXN2L, UBE2R2, LY6E, SCML1, LAPTM5, OSBPL6, EIF5A, BID, WNT2B, ID2, KLF10, MTDH, MXI1, BLVRB, TEAD1, RPL13, RPL24, TECR, JUNB, CAT, DMAC2L, UNK, EIF3E, TMBIM1, RNF220, BICD2, TCF20, TRA2A, PHF2, ARMC1, FLNB, DTX4, TMTC2, MAP4, TMEM18, SMARCA1, KDM5B, PSMD2, SLMAP, ODC1, LIMS1, PTPRA, GLS, VPS28, TBC1D12, ADNP2, UBN2, ARNT, SLC50A1, TMT1A, BAZ1A, COG6, SMG1, OXSR1, ITGB4, FBXO33, EFNB2, TMOD3, RASSF4, EIF3M, MT-ND1, CYP20A1, PPARG, LZIC, UBL3, CAST, ARMH3, ETFDH, ERO1B, ITPKB, CKS2, HPCAL1, PAK1, SFXN3, MIMS2, OXR1, TLE4, PPP2CB, EPHA2, PIGT, HDAC3, RPS18, CDV3, C11orf68, SQSTM1, NAPA, UBE2G1, RSRC2, ZCRB1, CCND1, CCL28, NR1D2, GALNT13, PIGZ, RPL11, GATAD2A, AIG1, LYVE1, NR3C1, NPAS3, ITGA6, RPL8, ZFAND1, SCAF4, PTPN1, MRAS, SBDS, TM4SF18, ITCH, TXNIP, KLF4, PITHD1, XPR1, RPL22, RPL36AL, SMIM26, POLR1E, ACO2, TNFRSF10B, RBM7, ZFHX4, WDR82, SELENOF, SAT2, VPS37B, VDAC2, ELAVL4, ABHD12, SLC40A1, PRKAR2A, HIF3A, TOM1L2, ATP5PO, EZR, KLF12, NISCH, SORBS1, SMU1, WDTC1, REV3L, USP53, CALU, JMJD1C, TPST1, ANKRD13A, PRKN, RTN3, MARK1, CHMP5, RPS14, GALM, FLYWCH2, TMTC3, MLF1, TCF7L2, TUBB, PURB, GATAD2B, RPL17, CAV1, RPL36, BMERB1, SLC38A2, GOLGA8A, UPF3B, EPB41L2, DDAH2, SSH2, PAK3, NUMB, SRPK2, LMAN1, TENT4B, SGCE, MARCHF3, FGD5, PI4KB, UBE2N, TMEM98, CSRNP1, SBNO1, CCDC93, KMT2E, TSPAN7, NOSIP, PABPC1, NMT2, PRKCE, PHYH, NDFIP1, PSMC3, MKLN1, MXD4, INTS6, CCNI, MGLL, NDN, CUEDC2, PPARGC1B, NCALD, VPS35L, SCML2, FTH1, SIN3A, SERINC5, MAPRE2, USP1, TTC19, CRAT, LARP1B, MBOAT1, ATG3, FAM3C, DMTN, CYB5B, CD109, CPNE8, EEF1AKMT2, SMC5, PLCB4, LOXL2, DENND4A, CUTA, BTG2, MYH10, CDC25B, CCDC80, PPP1R13L, MSL1, RPS29, ACAA1, TPGS1, LTBP4, CSDE1, PEBP1, SFN, NAA10, ZNF782, SRSF3, ULK2, HMG20A, FBXO34, PJA2, RPS28, SCNN1B, IFRD1, SIAH1, KIF1B, MRPL11, ATP2B1, ADAM22, ECSIT, NTAN1, ZNF451, LSM2, TOR1B, RPS10, MINDY2, UBE2E1, PLIN3, PRNP, NRN1, BTBD7, CRK, TIMP2, CAMLG, GTF2F1, RPL14, ANKRD20A1, LTAP1, AP1M1, RAB6A, GNAS, CAVIN2, YME1L1, SERPINB1, RPA1, PJVK, NCEH1, CHMP4B, PAPLN, ZC3H13, ADIRF, C12orf57, ZNF331, NTN1, NXN, PDE4A, SNAP29, DENND2A, RANBP9, ARL13B, EDEM3, YWHAG, MLF2, RAB5A, RAF1, RAD9A, EID1, CTTNBP2NL, YIPF5, CD55, DAB1, BRD9, DUSP7, AKAP8, DPYSL2, DENND5A, PDE6D, RALY, C19orf18, CD82, VMA22, RILPL1, MTF2, ROBO1, CD83, CLU, ADAM9, NENF, FPGS, RPSA, MYC, RBPJ, REL, PFDN1, COL6A1, PPFIBP1, KDM6A, DTL, RPS27A, DPYSL3, SIRT1, AKR1C2, SUGCT, CTCF, RELN, KCNN3, ALS2CL, TRIO, MBNL1, PCBP2, XBP1, CTSH, SLC26A4, PODXL, WHAMM, TSC22D2, CCDC59, RPS7, FXYD6, EMP1, GPX4, ADAMTSL3, FAM13B, NUP210L, SRGAP2C, UQCRC2, GOLGA7, UFSP2, NHERF2, ZBTB1, TPD52, PKNOX1, MPHOSPH8, SIRT2, KLF13, FXR1, MFF, RPS24, HSD17B12, TMOD1, EPHX1, ENSA, CCT4, TSEN34, CLN5, DUT, BEND5, BCL6, UBE4B, ARL3, MAPRE1, CCDC117, GPATCH8, SENP5, FOXN3, RSL1D1, TOB2, TRPM7, AHSA1, UBR2, NT5DC1, KHDRBS1, CPEB3, RCAN1, DYNC1LI1, RFNG, SLC16A1, AKR7A2, BCKDHB, VAT1, MAPK14, FMR1, EXOSC10, CHRDL1, BRD10, RAC1, PCNP, C1orf198, RAB28, TIFA, PER2, SETD9, UGP2, ANAPC11, TOMM70, RAB8B, METTL23, B4GALT5, SMOC1, ANXA11, ITSN2, SPTBN1, ANKHD1, NPEPPS, MARK2, CHLSN, RNF24, SURF1, CPNE3, WIPF1, ZMIZ1, POGZ, ZCCHC14, PLAAT3, DKK3, MPC1, KHDRBS3, ALKBH5, SNRPD2, LSM14A, RFX1, SNX5, RSBN1, H2AJ, MBP, SOBP, COQ10B, SCARA3, WNK1, LACTB, EHBP1, NFU1, EEPD1, RYBP, CIRBP, PPP6R3, ZFAND3, CNTNAP3B, LAMP1, NUP153, SEMA3D, ZDHHC14, CERT1, TOX2, SAMD9L, HSPA1A, VPS35, DNAJC27, ZNF358, RBM22, RRM1, UBAP1, STAT3, POLG2, CIZ1, MBTD1, ILRUN, ASH1L, ZBTB20, APH1A, AHNAK, ILKAP, HS3ST1, CCDC9, PPP1R15A, SLU7, CBX4, SLC66A2, HIVEP1, ENTREP1, NDRG3, RAB11FIP1, KRT8, UBA2, AKR1C1, ABHD5, IFT52, MFSD11, LRCH2, SMURF1, TGFB1, ANKRD29, CEP85L, CEP70, CDKN2D, LAMC1, HS3ST2, RPRD2, GUSB, GGNBP2, GOLGA8B, MAPKAPK2, CDC26, ARHGAP26, ASNSD1, TNIP1, MRPS18B, ESYT2, ALDH1A2, GLO1, KANSL1L, ASAH1, ABI3BP, IRF1, GTF2IRD2, TSC2, ADD3, YWHAQ, CUBN, GOLM2, HSPA8, HP1BP3, WIPI2, TCAF1, CENPC, MTMR12, EIF3H, POLR2C, SPATS2L, CCND3, MID1IP1, GTF3C5, TNFSF12, ECHS1, LMCD1, NAP1L1, TUBA1B, FAM89B, LATS2, BNIP3L, MPP7, RTKN, CDKN1A, RTF1, PLPBP, CAMTA1, SMAD2, RPL18, RPS11, DLGAP4, RAB40B, NCOA1, IARS2, BBC3, KLHL29, EFNA1, ZNF84, ST13, LAMTOR4, UBE2H, TIPARP, ARRDC3, ENPP3, CUL3, MAOA, VIM, HES1, ANKRD27, RAMP3, PA2G4, ERP44, SLC25A29, CLIC4, CDKL1, NUCKS1, KIAA0232, CAMKK2, NPC2, AGMO, CNST, RPL7, SLC16A11, THUMPD1, STK24, HMCN1, NRP2, UBALD2, RPS2, ARID4B, IGF2BP2, RABEP1, WWTR1, KIRREL1, PKN3, ITM2A, CHD6, CLIC2, TMTC1, UCP2, TULP3, MACO1, MAGI2, KDSR, TFDP2, NDRG4, ARL6IP5, RBBP7, GULP1, RPL10, ARHGAP17, WASF2, PSPH, NSD3, SLC12A2, ULK4, SSH1, TXLNG, SUN2, GRHPR, DAB2, LYPD3, MAP3K1, ELMO1, NDE1, ANP32E, TMED4, PLEKHH2, HTATSF1, EEF1A1, ZFP36, DSP, RPL35A, KMT5B, NID2, MORC3, PLTP, KATNA1, UBE2Q2, BCORL1, CACYBP, INSIG2, RPL35, RBBP5, CREBZF, DRC8, PDZD2, SPATC1L, RPS16, PLP2, CDC14B, SLC44A1, AGTRAP, ARL4D, SGCD, RNF168, KCTD12, RILPL2, SLC39A14, TSPAN12, IRF2BPL, GADD45B, RSF1, ATXN3, RRAS2, TNFAIP3, FOXP1, PRPF6, TMEM131L, EMC4, PFKFB3, FNIP2, BSG, IGF1, BOD1, GABARAPL2, MT-ND6, PPP1R9A, PHB2, STIP1, RPS27, SMAD9, EMP2, CUEDC1, CNNM4, ATP5PB, DYNC1LI2, CCDC112, PNRC1, ZXDC, ZNF717, AP2M1, ST7L, NFKBIA, TTC33, SMDT1, ZMAT1, EEIG1, ATP5F1C, YPEL5, PCED1B, SLC25A43, BNIP3, AAMDC, ATP11C, RPS6KA3, NFASC, FANK1, IDH3G, YES1, COMMD6, MTCL2, MCUR1, MCU, TUBB2A, CAVIN1, NUAK1, RPL41, CCNG2, USP7, FTL, RCN1, CHURC1, ABHD14B, NR4A1, FBXO17, ARHGAP44, CALHM2, S100A10, SCN3B, IFT38, NFE2L2, KLHL23, ST3GAL2, SPEN, SPRED2, OPHN1, EMCN, GNAI1, SNX4, DDX3X, RPL23A, APPL1, SGSM1, TNPO3, GOLPH3, IQGAP1, RALGAPA1, GFPT1, LGALSL, ACOT9, TSPAN3, SYNE1, DDIT3, DNASE2, DSTN, PAFAH1B2, SLC10A1, HEG1, PGM2L1, ARID4A, ICAM1, HDGFL2, TYW3, WDR47, GRK5, SETD5, RNF13, KDM2A, SLC43A2, KAT7, CD46, ARRDC2, MTPN, ZNF581, ABHD6, TSPYL2, SMAD4, RPL12, ETFRF1, CRADD, FGL2, ATF1, CREBRF, CRYZ, POLR2E, EZH2, PFDN5, CXCL2, SETD2, RHOA, PTPN2, HOXD3, BTF3, CHCHD7, NELFE, DCTN2, PEAK1, RFTN2, EGLN3, PMEPA1, TRIQK, PLXDC2, RNF11, FOSB, CRIP2, TNS1, RAB1A, EIF1, RPL30, P4HA1, AGO2, BTBD19, HDAC5, TMEM65, FAM13C, UBB, GPN3, PHLPP1, PURA, TIAM2, PSMD14, MEIS2, ARL6IP1, TGFBR3, DNAJB1, ARL2BP, ZNF621, POM121C, ANP32B, JADE2, ACTN1, YAP1, HOOK3, PRDX6, RPS13, MSH6, NEGR1, CNOT1, ARID2, MRFAP1, EIF3D, FN3KRP, PMP22, CNBP, FERMT2, BRD2, DRAM1, BTBD6, PCCA, RPL5, MAP3K8, GABARAPL1, C1orf115, OTUD1, CSPP1, LTC4S, ATP5F1D, RPS8, CAMK1, GSE1, LIPA, CYB5R3, RPS6KA5, GJC2, NFIL3, LRATD1, SDCBP, PEX13, RILP, DAAM1, GSTK1, FCGR2A, SMS, PLEKHA7, CORO1C, C12orf75, PPM1D, CCDC186, ACER3, UBE3A, NFATC2, CFAP20, KDM3A, FOXC2, YY1AP1, KLHL24, TMEM9, DCDC2C, KLF2, NUPR1, ANXA1, TRIP10, CDKL4, LIFR, RAP1B, GPR107, C1orf21, ROCK2, ARID5B, ARHGAP32, CNN3, SLC25A25, ABR, CEP68, ABCA1, NDRG2, UBXN1, DNTTIP1, MOK, USP9X, ACVR2A, RDH11, TACC1, WDR48, UBA52, FOS, NUDT4, AK9, MFAP4, EIF4B, FBXO25, SLC35E3, AP3S1, EZH1, RAVER2, BBS7, DENND2C, ZMYM5, RTN4, GKAP1, HMGB2, RPL4, HDGFL3, RPS5, HNRNPUL1, DNAJC18, MEOX2, DDX1, ALDH3A2, UXT, RERE, ATP9A, MRPL23, ZSWIM6, PHF1, AGBL4, ZNF644, RASA2, EIF3G, RPL21, PATL1, PRICKLE1, TIMM9, FNDC3B, ZC3HAV1, FRA10AC1, LARP1, TOB1, ST6GALNAC6, HSPB1, ANKRD37, ATXN2, RELA, DALRD3, TMEM109, JADE3, CABIN1, DUSP1, PDP1, PIK3IP1, LAYN, RPL37, JAZF1, DLL4, TBC1D8, COBLL1, TENT5A, KLF9, ZC3H14, ELOVL1, UBE2D2, ATP10A, ZNF322, ARMC9, RACK1, RPL27, ZFP36L1, MECOM, PRKAG2, SORBS3, SLC71A2, UBXN7, NT5E, LONRF1, RALB, BTG1, MZT2B, ZNF83, TMEM127, MYO1E, HADHB, USP42, NECTIN2, RPL7A, LRRC42, MRNIP, ATF4, AGO3, SYNE3, SRP72, SIK2, EFCAB13, LUZP1, HNRNPH3, CHMP3, FHIP1A, NDUFB5, ADCY9, KLF5, NMRAL1, NPM1, IFT54, CCNK, ADD1, BAD, TMEM50B, RUFY2, RPL34, PRDX2, GNA13, RPS12, PCYOX1, ZNHIT1, RASAL2, MICAL3, INO80D, KIFBP, KRCC1, S100PBP, HEBP2, B4GAT1, ELOVL5, HSPA12B, TFRC, METTL25, TDRP, SMURF2, FAM177A1, ATL3, TXN2, SRSF8, CLIP2, ZBTB44, RPL29, SEPHS1, WBP4, FOXO3, QKI, TERF1, CCDC126, STMN1, PYM1, PRPF38A, TET3, ACP5, PHLDB2, MSN, RHEB, SARAF, KATNBL1, CTSZ, CNKSR3, PIP5K1A, MCL1, ZBTB7C, RPL32, CS, LRPAP1, HCFC1R1, ISCU, FAM117B, TERF2IP, RAB31, CFAP36, RIGI, HOXD10, PPP1CB, SS18L1, GNB1, CYTH3, N4BP2L1, CYBRD1, PRELP, GLUL, ECE1, TOMM20, SRP14, CA5B, EIF5, NFKBIZ, KIAA1328, KAT6A, CEP350, CEP57, GABPB1, EIF4A2, PGM5, SELENOK, LUC7L2, HLA-E, SNRNP27, OPTN, PCF11, KBTBD2, SLC25A33, RPS25, GID8, SNX1, PDCD4, SIK3, ATF3, TOP1, GTF2A1, OARD1, BMI1, MARCHF5, ETFB, DNAJB6, ANKRD40, TOM1, PRPF3, ZFYVE9, JUN, BCLAF1, VKORC1, DCTPP1, HSP90AA1, MED21, IRF8, EIF2A, ACBD5, PHTF2, UPRT, PATJ, SEPHS2, NDRG1, MYG1, ARL5B, MYZAP, PDPK1, LYRM1, RPS3A, HMBOX1, RTF2, MPST, ECI2, CDKN1C, WASHC2A, LMO2, THAP12, CABLES1, NAA50, PUS7, CFL2, PPP1R18, KLHL7, TOMM7, IER3, ACSM5, DNAJC21, PLK3, KLHL15, TPD52L2, TGFB2, ZC2HC1A, NFE2L1, HSP90AB1, NDUFS3, STOM, MBD1, MTERF4, NPLOC4, TIMM44, KLF3, MAP2K1, ZSCAN18, NEXN, MYL6B, GOLGA4, PPP1R12B, NFKBID, ATF6, USP12, RLF, TRABD2B, CCDC200, EIF3K, SCAMP1, MTO1, RPS21, RPS15A, PALS1, ANAPC13, RPS15, PICALM, MAPK3, CHKA, XTBD1, SPPL3, OSBPL8, RPL19, NOB1, COPS8, RFX2, CRIP1, KIAA0825, FAF2, PDS5A, ARL2, S100A4, PXK, RPS4Y1, RAP1A, TMX4, CD9, SMAGP, KDELR1, SLC66A3, USP3, ARMCX1, LRRFIP1, CSTB, ING1, EFHC2, EPB41L1, RBMX2, TSPYL1, CXCL3, SNX7, PPP1R10, IL6ST, NFKBIL1, RP9, PPP2R2A, MAP2K4, UBE2D3, CALCOCO1, ASXL1, KIF13A, TOR1AIP1, KRT18, CAV2, SDE2, UBP1
